Paper: PMC6412533
Gene lists read by software from the paper's tables and supplementary files (Rummagene). Names were converted to human gene symbols, whatever the organism studied; row order is not kept.

Column: or-41-04-2209.nxml--Hubgene
Caption: primary characteristics of the circRNAs in the subnetwork were indicated in Fig. 6 and **Table III**  Primary characteristics of the 5 circRNAs identified from the circRNA-miRNA-hubgene networkADAMTS17RANBP1ISPDUBE2G1ZNF639
Genes (7): ATAD2 CEP55 CHEK1 KIF11 KIF23 RACGAP1 RRM2

Column: or-41-04-2209.nxml--Gene_symbol
Genes (5): ADAMTS17 CRPPA RANBP1 UBE2G1 ZNF639
